Source: Rummagene, which extracts columns of genes from supplementary tables. Genes are given as human symbols even where the study used another organism, and not in the table's order.

Genes (21): ATXN1 BLOC1S5 DSP DTNBP1 EDN1 F13A1 FARS2 FOXC1 GCM2 GCNT2 LYRM4 MAK NHLRC1 NQO2 PHACTR1 RIPK1 SERPINB6 SOX4 TBC1D7 TFAP2A TPMT
Column: 13039_2023_Article_640.pdf-6-Gene_symbol

Genes (23): ATXN1 BLOC1S5 DSP DTNBP1 EDN1 F13A1 FARS2 FOXC1 GCM2 GCNT2 LYRM4 MAK NHLRC1 NQO2 PHACTR1 RIPK1 SERPINB6 SOX4 TBC1D7 TFAP2A TPMT TUBB2A TUBB2B
Column: 13039_2023_Article_640.nxml--Gene_symbol
Caption: We noticed that all these patients, including our patients, had variable deletions in the 6p**2**  RefSeq protein-coding genes in a 20.88-Mb Duplicated Region at 6p25.3-p22.3 in the present patientATXN1BLOC1S5DSPDTNBP1EDN1F13A1FARS2FOXC1GCM2GCNT2LYRM4MAKNHLRC1NQO2PHACTR1RIPK1SERPINB6SOX4TBC1D7TFAP2ATPMTTUBB2ATUBB2B

Paper: PMC10259020
